Paper: PMC7982637
Source: Rummagene, which extracts columns of genes from supplementary tables. Genes are given as human symbols even where the study used another organism, and not in the table's order.

Column: CAM4-10-2461-s001.xlsx-somatic_muts_gastric_samples_le-Gene
Caption: Biosystems. A customized panel targeting 425 cancer‐relevant genes was used for hybridization enrichment (Appendix **[Link]**)  Supplementary Material  Click here for additional data file
Genes (403): ABCB1, ABCB4, ABCC2, ADGRB3, AFDN, AIP, AKT1, AKT2, AKT3, ALDH2, ALK, AMER1, APC, AR, ARAF, ARID1A, ARID1B, ARID2, ASCL4, ASXL1, ATF1, ATM, ATR, ATRX, AURKA, AURKB, AXIN2, AXL, B2M, BAD, BAK1, BAP1, BARD1, BAX, BCL2, BCR, BLM, BMPR1A, BRAF, BRCA1, BRCA2, BRD4, BRIP1, BTG2, BTK, BUB1B, CASP8, CBL, CBLB, CCN6, CCND1, CCNE1, CD274, CDA, CDC73, CDH1, CDK12, CDK4, CDK6, CDK8, CDKN1A, CDKN1B, CDKN1C, CDKN2A, CDKN2B, CDKN2C, CEBPA, CEP57, CHD4, CHD8, CHEK1, CHEK2, CREBBP, CRKL, CSF1R, CTCF, CTLA4, CTNNB1, CUL3, CUX1, CXCR4, CYLD, CYP2A13, CYP2A6, CYP2A7, CYP2B6, CYP2C19, CYP2D6, DAXX, DDR2, DENND1A, DICER1, DLL3, DNMT3A, DOT1L, DPYD, DTL, DUSP2, EGFR, EMSY, EP300, EPAS1, EPCAM, EPHA2, EPHA3, EPHA5, ERBB2, ERBB3, ERBB4, ERBIN, ERCC1, ERCC2, ERCC3, ERCC4, ERCC5, ESR1, ETV1, ETV4, ETV5, ETV6, EWSR1, EXT1, EXT2, EZH2, FANCA, FANCC, FANCD2, FANCE, FANCF, FANCG, FANCI, FANCL, FANCM, FAT1, FBXW7, FGF19, FGFR1, FGFR2, FGFR3, FGFR4, FH, FLCN, FLT1, FLT3, FLT4, FOXA1, FOXL2, FOXP1, GATA1, GATA2, GATA3, GATA4, GATA6, GNA11, GNAQ, GNAS, GRIN2A, GRM3, GRM8, GSTM1, GSTM4, GSTP1, HDAC2, HDAC9, HGF, HNF1A, HRAS, IDH1, IDH2, IFNB1, IFNG, IFNGR1, IFNGR2, IGF1R, IGF2, IKBKE, IL7R, INPP4B, INSRR, IRF2, JAK1, JAK2, JAK3, JARID2, JUN, KDM2B, KDM5A, KDM6A, KDR, KEAP1, KIT, KITLG, KLLN, KMT2A, KMT2B, KMT2C, KRAS, LHCGR, LMO1, LRP1B, LYN, LZTR1, MAP2K1, MAP2K2, MAP2K4, MAP3K1, MAP3K4, MAX, MCL1, MDM2, MDM4, MECOM, MED12, MEF2B, MEN1, MET, MGMT, MITF, MLH1, MLH3, MLLT3, MPL, MRE11, MSH2, MSH6, MTHFR, MTOR, MUTYH, MYC, MYCL, MYCN, MYD88, MYH9, NAT1, NBN, NCOR1, NF1, NF2, NFE2L2, NFKBIA, NKX2-1, NKX2-4, NOTCH1, NOTCH2, NOTCH3, NPM1, NQO1, NRAS, NRG1, NSD1, NTHL1, NTRK1, NTRK2, NTRK3, NUTM1, PAK3, PALB2, PALLD, PARP1, PARP2, PAX5, PBRM1, PDCD1, PDCD1LG2, PDE11A, PDGFRA, PDGFRB, PDK1, PGR, PHOX2B, PIK3C3, PIK3CA, PIK3CD, PIK3R1, PIK3R2, PKD1, PKD2, PKHD1, PLAG1, PLCB4, PLK1, PMS1, PMS2, POLD1, POLE, POLH, POT1, PPARD, PPP2R1A, PRDM1, PREX2, PRF1, PRKACA, PRKAR1A, PRKCI, PRKDC, PRKN, PRSS1, PRSS3, PTCH1, PTEN, PTK2, PTPN11, PTPN13, PTPRD, QKI, RAC1, RAC3, RAD50, RAD51, RAD51B, RAD51C, RAD51D, RAD54L, RAF1, RARA, RB1, RECQL4, RELN, RET, RHOA, RICTOR, RNF43, ROS1, RPTOR, RRM1, RUNX1, RUNX1T1, SBDS, SDC4, SDCCAG8, SDHA, SDHB, SDHC, SEC16A, SETBP1, SETD2, SF3B1, SGK1, SHOX, SLC34A2, SLC3A2, SMAD2, SMAD3, SMAD4, SMARCA4, SMARCB1, SMO, SOS1, SOX1, SOX2, SOX21, SPOP, SPRY4, SRC, SRSF2, STAG2, STAT3, STK11, STMN1, SUFU, TAP1, TAP2, TEK, TEKT4, TERT, TET2, TGFBR2, THADA, TMEM127, TMPRSS2, TNFAIP3, TNFRSF11A, TNFRSF14, TNFSF11, TOP1, TOP2A, TP53, TP63, TPMT, TSC1, TSC2, TSHR, TTF1, TUBB3, TUBB4A, TUBB4B, TUBB6, TYMS, U2AF1, UGT1A1, VEGFA, VHL, WAS, WRN, WT1, XPA, XPC, XRCC1, XRCC2, YAP1, ZNF217, ZNF703

Column: CAM4-10-2461-s005.docx-0-Mutational_difference
Caption: multiple testing adjustment by FDR, enrichment within PIK3CA, ARID1A, and TP53 remained significant (Table **S1**)  Table S1‐S2  Click here for additional data file
Genes (5): ARID1A, CCNE1, PIK3CA, PTEN, TP53

Column: CAM4-10-2461-s005.docx-1-Mutational_difference
Caption: multiple testing adjustment by FDR, enrichment within PIK3CA, ARID1A, and TP53 remained significant (Table **S1**)  Table S1‐S2  Click here for additional data file
Genes (12): AKT3, ARID1A, BTK, CDKN2A, EPAS1, MCL1, MLH1, NFE2L2, POLE, SETD2, TOP1, TP53
